Gene lists read by software from the paper's tables and supplementary files (Rummagene). Names were converted to human gene symbols, whatever the organism studied; row order is not kept.

Genes (6): IL6, CCL4, CCL2, CCL3, IL2, IL15
Column: 41467_2022_32565_MOESM4_ESM.xlsx-Fig_3g_Sup_Fig_S2-Figure_3g_Supplementary_Figure_S2

Genes (7): CCL3, CCL2, IL6, CXCL8, IL2, CCL4, IL15
Column: 41467_2022_32565_MOESM4_ESM.xlsx-Fig_4i_Sup_Fig_S7-Unnamed_3

Paper: PMC9427089
